Paper: PMC3556080
Gene lists read by software from the paper's tables and supplementary files (Rummagene). Names were converted to human gene symbols, whatever the organism studied; row order is not kept.

Column: pone.0054477.s003.doc-0-Gene_Symbol
Caption: **Table S3**  Target genes of additional interest [10], [11], [34].(DOC)  Click here for additional data file
Genes (15): FBXO32, IGF1, IGF1R, IGF2, IGF2R, IGFBP1, IGFBP2, IGFBP3, IGFBP4, IGFBP5, IGFBP6, SPRED1, SPRED2, SPRY2, SPRY4

Column: pone.0054477.s002.doc-0-Gene_Symbol
Caption: **Table S2**  Additional target genes from chromosome 19 showing differential expression but not reaching statistical significance in previous study [22].(DOC)  Click here for additional data file
Genes (13): PLEKHF1, POP4, UQCRFS1, ZNF100, ZNF254, ZNF257, ZNF30, ZNF492, ZNF493, ZNF675, ZNF681, ZNF708, ZNF714
